Paper: PMC10257950
Gene lists read by software from the paper's tables and supplementary files (Rummagene). Names were converted to human gene symbols, whatever the organism studied; row order is not kept.

Column: NIHMS1894468-supplement-MMC5.xlsx-lipotoxicity_ranked_genes-SYMBOL
Caption: lipotoxicity rank on the y axis (based on differential expression p value; Figure 6C; **Table S4**)
Genes (463): AARS1, ABAT, ABCC1, ABCD3, ACADSB, ACER3, ACLY, ACVR1C, ADAMTS16, ADCK5, ADCY5, ADCY9, ADPGK, AGPAT4, AHCYL1, AK1, ALDH9A1, ALDOA, ALG5, ALKBH7, ANGPTL6, ANKRD10, ANKRD33B, AOPEP, AP2A2, APBA2, AQP11, AQP4, ARHGAP24, ARHGAP39, ARHGEF12, ARHGEF16, ARHGEF2, ARSB, ASB13, ATF3, ATF5, ATF6, ATG16L2, ATRIP, ATXN2L, AURKA, B3GNT9, BACE1, BAG2, BAG3, BAIAP2L1, BBS2, BDH1, BLTP1, BPNT1, C1QA, CACNA1D, CADM1, CAMK1G, CAMK2N1, CAMTA1, CAPRIN2, CARS1, CCDC107, CCKBR, CDK15, CDKN1A, CELF2, CLIC4, CLPTM1L, CMIP, CNN3, CNOT6L, CNTN4, COL4A1, COL6A3, COMT, COPS6, CPSF1, CPT1A, CREM, CRYBB1, CSF1, CTSD, CTSF, CXCL12, CXXC4, CXXC5, CYB561, CYB5R1, DAPK1, DBI, DCAF7, DCAF8, DCAKD, DCUN1D3, DDHD2, DDOST, DDX31, DDX5, DECR2, DENND2B, DENND2D, DERL1, DGKG, DIRAS2, DLC1, DLG5, DMBX1, DNAJB2, DNAJC6, DNER, DOCK1, DPAGT1, DPF2, DPP10, DPP4, DPY19L3, DTX2, DUSP4, EAF1, ECD, ECI2, EGR1, EIF1, EIF4EBP1, ELL2, ELOVL7, ENO2, EPHA8, EPRS1, EPS15L1, EPS8, ERI2, ERN1, ERO1A, ERP44, ERRFI1, ETV5, EWSR1, EYA1, FAM222A, FANCC, FBP2, FBXO21, FFAR1, FGD4, FHIT, FNBP1, FNDC3B, FOSB, FOXO1, FOXP2, FPGS, FUBP1, FYRD1, GAA, GAD2, GALNT18, GAS2, GDPD1, GLCCI1, GLI2, GLP1R, GMDS, GMPPB, GNG2, GNG4, GORASP2, GPD2, GPR108, GPR158, GPR3, GPT2, GRIA4, GRTP1, GSDMA, GSDMD, GSE1, GSTM1, GTF2I, GTF3C1, GTF3C4, HAPLN4, HARS1, HAX1, HDAC5, HELZ, HEPACAM2, HERPUD1, HID1, HIGD2A, HIP1, HIP1R, HIVEP3, HMG20A, HMOX1, HMOX2, HNRNPM, HSD17B7, HSPA9, HSPB6, IER3, IGF1R, INPP4A, INPP5F, IQGAP2, IRF2, ISG20, ITGAV, ITPKB, ITPR1, JAK1, JUNB, JUP, KAT2B, KCNIP1, KCNU1, KDM2B, KIAA0319L, KIF12, KIFC3, KLHL3, KRTCAP2, LASP1, LBR, LIN9, LINGO4, LMNA, LMO1, LMTK1, LRRC59, LURAP1, LYPLAL1, MACF1, MACROD1, MAD1L1, MAP2, MAPK3, MAPRE2, MCF2L, MEGF11, MFN2, MFSD11, MIB2, MLLT11, MMUT, MPC1, MPHOSPH9, MPP3, MTCH1, MTFR1L, MTHFD1L, MYO3A, MYT1, NAA60, NAP1L4, NAV1, NBEAL2, NCOA2, NECAB2, NET1, NFE2L1, NFIX, NHERF1, NIBAN1, NINJ1, NISCH, NOL4, NOMO1, NOMO2, NOMO3, NOTCH1, NPTX1, NREP, NRIP3, NUCB1, NUCB2, NUDT16L1, NUMA1, NUPR1, OGDHL, OGG1, ORC6, OSGIN1, OXTR, P4HB, PACC1, PACS1, PAM, PAPPA2, PARVA, PC, PDE10A, PDHB, PDK1, PEX19, PFKFB2, PHGDH, PHYH, PITPNM1, PKD1L3, PKLR, PKMYT1, PKP4, PLA2G12A, PLCH1, PLCXD3, PLD1, PLD3, PLEKHA2, PLOD3, PLSCR4, PMPCA, PPFIA1, PPP1R15A, PPP2R1A, PRC1, PRKAA1, PRKCSH, PRPSAP1, PRUNE2, PSAT1, PSMD13, PTER, PTGS2, PTPRN, PVR, PYCR1, QPCTL, RAB27A, RAB37, RAB3D, RABGAP1L, RANBP3, RBFOX2, RBPMS, RCC2, REEP5, RELB, RGL1, RGS9, RIMKLA, RNF34, RO60, RORC, RPL4, RSBN1, RUSC1, S100A10, SCGN, SDHA, SEMA4B, SERPINB6, SESN3, SGIP1, SGMS2, SH2D5, SIK1, SIPA1L3, SLC12A4, SLC17A9, SLC1A5, SLC22A23, SLC25A20, SLC25A23, SLC2A5, SLC2A6, SLC30A7, SLC30A8, SLC31A1, SLC35B1, SLC35F5, SLC35G2, SLC37A1, SLC37A4, SLC39A11, SLC39A7, SLC3A2, SLC40A1, SLC7A1, SLC7A11, SLC7A2, SOD2, SPCS1, SPP1, SPRED2, SPRY4, SQLE, SRPRB, SSBP2, SSR1, ST3GAL1, ST6GALNAC5, STAM2, STAT3, STK32A, STRIP1, STRN4, STT3A, SV2B, SYT2, SYT4, TAGLN2, TARS1, TBC1D8, TBL2, TECPR1, THSD4, TIFA, TIPARP, TLCD4, TLCD4-RWDD3, TM4SF4, TMC7, TMED3, TMEM120B, TMEM175, TMEM208, TMEM39A, TMEM41B, TNFRSF12A, TNFRSF9, TPCN1, TPM1, TRAM1, TRIB1, TRPM5, TSHZ3, TSPAN14, TTC22, TTC28, TTC33, UACA, UAP1, UBAP2L, UBTD2, UCN3, UCP2, UNC13A, UNC80, UPP1, UROD, USP24, USP33, VASH2, VAT1L, VAV2, VAV3, VGF, VMP1, VPS8, VWA5B2, WDFY3, WDR11, WDR6, WDR82, WIPI1, YARS1, YIF1B, YIPF2, YIPF5, ZBTB38, ZBTB40, ZFAND2A, ZFHX3, ZFTRAF1
